Source: Rummagene, which extracts columns of genes from supplementary tables. Genes are given as human symbols even where the study used another organism, and not in the table's order.

Genes (10): RPS15 RPS18 RPS16 RPS19 RPS20 RPS17 RPS21 RPS13 RPS24 RPS23
Column: ADMA-33-2006694-s002.pdf-9-Unnamed_5

Paper: PMC11468643
